Paper: PMC10770887
Source: Rummagene, which extracts columns of genes from supplementary tables. Genes are given as human symbols even where the study used another organism, and not in the table's order.

Column: 13578_2023_Article_1177.nxml--Gene
Caption: replicates were analyzed. The primer sequences used for qRT-PCR analysis are listed in Table **1**  Primer sequences for qRT-PCRβ-actinGLUT1GLUT3GLUT4MCT1MCT4PFKLLDHAPKM2
Genes (6): SLC2A1, PFKL, PKM, LDHA, SLC2A4, SLC2A3
